Paper: PMC12902979
Gene lists read by software from the paper's tables and supplementary files (Rummagene). Names were converted to human gene symbols, whatever the organism studied; row order is not kept.

Column: ao5c12815.nxml-4-Sample
Genes (5): C3, C4A, C2, C5, C6
